Paper: PMC10361959 (part 1 of 3)
Gene lists read by software from the paper's tables and supplementary files (Rummagene). Names were converted to human gene symbols, whatever the organism studied; row order is not kept.

Column: 41419_2023_5985_MOESM1_ESM.pdf-3-MIR6808
Caption: SEs in S18 cells and 819 distal active SEs in S26 cells (Supplementary Fig. **S1A**)  Supplementary Materials
Genes (8): CCNL2, NUP133, CCDC28B, DVL1, KDM4A, ZMYM4, PADI4, CTPS1

Column: 41419_2023_5985_MOESM1_ESM.pdf-5-SLC35E2B
Caption: SEs in S18 cells and 819 distal active SEs in S26 cells (Supplementary Fig. **S1A**)  Supplementary Materials
Genes (5): CFAP74, FAAP20, CDK11B, SLC35E2B, CALML6

Column: 41419_2023_5985_MOESM1_ESM.pdf-8-RP11-496H15_2
Caption: SEs in S18 cells and 819 distal active SEs in S26 cells (Supplementary Fig. **S1A**)  Supplementary Materials
Genes (9): MED18, MMEL1, ALPL, PADI3, BMP8B, CAP1, C1orf52, MUL1, REN

Column: 41419_2023_5985_MOESM1_ESM.pdf-28-SNAP47
Caption: SEs in S18 cells and 819 distal active SEs in S26 cells (Supplementary Fig. **S1A**)  Supplementary Materials
Genes (9): HNRNPCL2, AADACL4, PRAMEF12, KIF17, PNRC2, GPR137B, AADACL3, CFAP107, KAZN

Column: 41419_2023_5985_MOESM1_ESM.pdf-29-KAZN
Caption: SEs in S18 cells and 819 distal active SEs in S26 cells (Supplementary Fig. **S1A**)  Supplementary Materials
Genes (11): ATP1A2, CACHD1, TRIM17, KAZN, RSRP1, EFHD2, LY9, OR2M3, LRRN2, RIMKLA, SMIM12

Column: 41419_2023_5985_MOESM1_ESM.pdf-33-RP5-1053E7_2
Caption: SEs in S18 cells and 819 distal active SEs in S26 cells (Supplementary Fig. **S1A**)  Supplementary Materials
Genes (11): CDA, PIGK, EPHX4, IFNLR1, RIMKLA, SESN2, DCDC2B, YRDC, ARHGEF11, CLCNKA, GLIS1

Column: 41419_2023_5985_MOESM1_ESM.pdf-41-MIR1290
Caption: SEs in S18 cells and 819 distal active SEs in S26 cells (Supplementary Fig. **S1A**)  Supplementary Materials
Genes (8): AGO3, KIF17, PLA2G5, HP1BP3, PLA2G2F, MUL1, CDA, PLA2G2C

Column: 41419_2023_5985_MOESM1_ESM.pdf-43-CNN2P10
Caption: SEs in S18 cells and 819 distal active SEs in S26 cells (Supplementary Fig. **S1A**)  Supplementary Materials
Genes (13): LUZP1, EFNA4, KLF17, FAM110D, NSUN4, KDM1A, TRIM63, DCDC2B, C1orf162, HSPG2, AKT3, COA7, OAZ3

Column: 41419_2023_5985_MOESM1_ESM.pdf-48-RP4-694A7_2
Caption: SEs in S18 cells and 819 distal active SEs in S26 cells (Supplementary Fig. **S1A**)  Supplementary Materials
Genes (5): FUCA1, PNRC2, GRHL3, HMGCL, IFNLR1

Column: 41419_2023_5985_MOESM1_ESM.pdf-51-ITGA10
Caption: SEs in S18 cells and 819 distal active SEs in S26 cells (Supplementary Fig. **S1A**)  Supplementary Materials
Genes (13): KIAA0319L, EPS15, ZC3H11A, ARL8A, ZMYM1, PLK3, LRP8, DBT, IRF2BP2, PAFAH2, ZNF593, CCDC28B, HAX1

Column: 41419_2023_5985_MOESM1_ESM.pdf-54-MIR4254
Caption: SEs in S18 cells and 819 distal active SEs in S26 cells (Supplementary Fig. **S1A**)  Supplementary Materials
Genes (11): HMGB4, PRKAB2, CENPL, LPGAT1, CTPS1, MTF2, SPMIP3, GLIS1, CDC7, B4GALT2, ZBTB8A

Column: 41419_2023_5985_MOESM1_ESM.pdf-63-RP11-203F10_5
Caption: SEs in S18 cells and 819 distal active SEs in S26 cells (Supplementary Fig. **S1A**)  Supplementary Materials
Genes (13): PRG4, CD34, UTP11, CDKN2C, FLAD1, TMEM125, COA7, WDR26, AGO3, NUP133, AXDND1, ATP2B4, KLF17

Column: 41419_2023_5985_MOESM1_ESM.pdf-66-RP5-997D16_2
Caption: SEs in S18 cells and 819 distal active SEs in S26 cells (Supplementary Fig. **S1A**)  Supplementary Materials
Genes (6): PLK3, DLGAP3, SMIM12, KIAA0319L, ZMYM1, ZMYM4

Column: 41419_2023_5985_MOESM1_ESM.pdf-78-NDUFS5P3
Caption: SEs in S18 cells and 819 distal active SEs in S26 cells (Supplementary Fig. **S1A**)  Supplementary Materials
Genes (12): PPOX, TMEM81, DISP1, LDLRAD1, ZBTB7B, PIK3C2B, MCOLN3, CDKN2C, LRP8, PRPF38B, PRRC2C, FYB2

Column: 41419_2023_5985_MOESM1_ESM.pdf-91-RP11-325P15_2
Caption: SEs in S18 cells and 819 distal active SEs in S26 cells (Supplementary Fig. **S1A**)  Supplementary Materials
Genes (12): DNTTIP2, TDRKH, GJA5, OR6K6, FMO5, LCE2D, ARL8A, DCAF6, GCLM, HAX1, PRPF38B, GSTM3

Column: 41419_2023_5985_MOESM1_ESM.pdf-99-RNU6-884P
Caption: SEs in S18 cells and 819 distal active SEs in S26 cells (Supplementary Fig. **S1A**)  Supplementary Materials
Genes (8): TDRKH, SNX27, OLFML2B, SELENBP1, ZC3H11A, S100A5, CRP, RORC

Column: 41419_2023_5985_MOESM1_ESM.pdf-100-RP1-10C16_1
Caption: SEs in S18 cells and 819 distal active SEs in S26 cells (Supplementary Fig. **S1A**)  Supplementary Materials
Genes (9): LCE3B, ILF2, LCE6A, S100A5, S100A8, OBSCN, ZBTB7B, FAM20B, LELP1

Column: 41419_2023_5985_MOESM1_ESM.pdf-118-RP5-1051D14_2
Caption: SEs in S18 cells and 819 distal active SEs in S26 cells (Supplementary Fig. **S1A**)  Supplementary Materials
Genes (7): TRIM17, MYBPH, ADSS2, EXOC8, PPFIA4, ATP2B4, PRELP

Column: 41419_2023_5985_MOESM1_ESM.pdf-136-MIR4773-1
Caption: SEs in S18 cells and 819 distal active SEs in S26 cells (Supplementary Fig. **S1A**)  Supplementary Materials
Genes (12): ATL2, KLHL41, OST4, EFR3B, EML4, TRIM54, FOSL2, NFU1, PPIL3, ANKRD53, DPY30, GAL3ST2

Column: 41419_2023_5985_MOESM1_ESM.pdf-143-AC011742_3
Caption: SEs in S18 cells and 819 distal active SEs in S26 cells (Supplementary Fig. **S1A**)  Supplementary Materials
Genes (7): INPP5D, KCNK3, TMEM214, AGBL5, HADHB, CIB4, CIMIP2C

Column: 41419_2023_5985_MOESM1_ESM.pdf-161-AC114730_8
Caption: SEs in S18 cells and 819 distal active SEs in S26 cells (Supplementary Fig. **S1A**)  Supplementary Materials
Genes (13): PTPRN, ADD2, SH2D6, FBLN7, DOK1, REEP1, RAB11FIP5, CYP26B1, REG1B, MTHFD2, WBP1, STAMBP, TRABD2A

Column: 41419_2023_5985_MOESM1_ESM.pdf-166-RP11-297J22_1
Caption: SEs in S18 cells and 819 distal active SEs in S26 cells (Supplementary Fig. **S1A**)  Supplementary Materials
Genes (11): STK39, IWS1, TANC1, MCM6, AAMP, PSD4, IL36RN, SLC25A12, FBLN7, ABCB6, CERKL

Column: 41419_2023_5985_MOESM1_ESM.pdf-174-AC122136_1
Caption: SEs in S18 cells and 819 distal active SEs in S26 cells (Supplementary Fig. **S1A**)  Supplementary Materials
Genes (7): WNT10A, AAMP, ZNF142, NDUFA10, TTLL4, PAX3, OR6B3

Column: 41419_2023_5985_MOESM1_ESM.pdf-176-GPR35
Caption: SEs in S18 cells and 819 distal active SEs in S26 cells (Supplementary Fig. **S1A**)  Supplementary Materials
Genes (8): NMUR1, COPS7B, GAL3ST2, SLC16A14, ASB1, RNPEPL1, DIS3L2, PRLH

Column: 41419_2023_5985_MOESM1_ESM.pdf-185-THRB-AS1
Caption: SEs in S18 cells and 819 distal active SEs in S26 cells (Supplementary Fig. **S1A**)  Supplementary Materials
Genes (10): LRRFIP2, IQSEC1, ALS2CL, RBM5, ULK4, TGM4, FOXL2NB, ZMYND10, CCDC12, ARIH2

Column: 41419_2023_5985_MOESM1_ESM.pdf-194-COX6CP10
Caption: SEs in S18 cells and 819 distal active SEs in S26 cells (Supplementary Fig. **S1A**)  Supplementary Materials
Genes (11): ACVR2B, KNG1, IHO1, EPM2AIP1, GOLGA4, LSMEM2, SMARCC1, ZMYND10, LRRFIP2, RAD54L2, ADAMTS9

Column: 41419_2023_5985_MOESM1_ESM.pdf-195-RP11-197K6_1
Caption: SEs in S18 cells and 819 distal active SEs in S26 cells (Supplementary Fig. **S1A**)  Supplementary Materials
Genes (10): ZNF621, PARP3, SLC25A38, RBM5, NDUFB4, ACVR2B, XIRP1, DSTNP4, CCDC71, ULK4

Column: 41419_2023_5985_MOESM1_ESM.pdf-198-RNA5SP130
Caption: SEs in S18 cells and 819 distal active SEs in S26 cells (Supplementary Fig. **S1A**)  Supplementary Materials
Genes (14): RASA2, ITIH4, IQCF2, PSMD2, ABHD14A, ADAMTS9, CCR2, MAGI1, DNAJB11, PRSS50, CCDC71, SMARCC1, DCAF1, SETD2

Column: 41419_2023_5985_MOESM1_ESM.pdf-199-IL20RB
Caption: SEs in S18 cells and 819 distal active SEs in S26 cells (Supplementary Fig. **S1A**)  Supplementary Materials
Genes (10): NCKIPSD, CCDC12, ITIH4, SMARCC1, GNL3, TIGIT, CAMP, TREX1, ELP6, HEG1

Column: 41419_2023_5985_MOESM1_ESM.pdf-206-KPNA1
Caption: SEs in S18 cells and 819 distal active SEs in S26 cells (Supplementary Fig. **S1A**)  Supplementary Materials
Genes (12): DZIP1L, PIK3CB, PLS1, PPP2R3A, MRAS, SHOX2, HACD2, KCNAB1, ZNF148, MFN1, PARP15, SKIL

Column: 41419_2023_5985_MOESM1_ESM.pdf-208-KCNMB3
Caption: SEs in S18 cells and 819 distal active SEs in S26 cells (Supplementary Fig. **S1A**)  Supplementary Materials
Genes (9): FOXL2NB, RAB7A, H1-10, SLC7A14, PPP2R3A, PSMD2, MFN1, SHOX2, HTR3E

Column: 41419_2023_5985_MOESM1_ESM.pdf-210-AMOTL2
Caption: SEs in S18 cells and 819 distal active SEs in S26 cells (Supplementary Fig. **S1A**)  Supplementary Materials
Genes (12): RASA2, MISO1, WWTR1, PPP2R3A, IL20RB, CEP63, SKIL, GPR160, FXR1, SHOX2, PRR23C, AMOTL2

Column: 41419_2023_5985_MOESM1_ESM.pdf-221-RBPJ
Caption: SEs in S18 cells and 819 distal active SEs in S26 cells (Supplementary Fig. **S1A**)  Supplementary Materials
Genes (14): HSD17B13, TRMT10A, SCARB2, CLDN24, COPS4, TMEM150C, AFF1, GRXCR1, STOX2, FBXO8, ELMOD2, PGCKA1, PPEF2, RBPJ

Column: 41419_2023_5985_MOESM1_ESM.pdf-233-CAB39P1
Caption: SEs in S18 cells and 819 distal active SEs in S26 cells (Supplementary Fig. **S1A**)  Supplementary Materials
Genes (11): ZBTB35, ZNF366, TMEM267, HMGCS1, RNF44, GPX8, FBXO4, CLTB, C5orf34, RASGRF2, C9

Column: 41419_2023_5985_MOESM1_ESM.pdf-250-SMAD5-AS1_1
Caption: SEs in S18 cells and 819 distal active SEs in S26 cells (Supplementary Fig. **S1A**)  Supplementary Materials
Genes (8): CCDC69, SPOCK1, PDGFRB, PCDHB5, FBXW11, HIGD2A, TBC1D9B, GLRA1

Column: 41419_2023_5985_MOESM1_ESM.pdf-256-CTB-89H12_4
Caption: SEs in S18 cells and 819 distal active SEs in S26 cells (Supplementary Fig. **S1A**)  Supplementary Materials
Genes (10): IL17B, FBXW11, PPP2R2B, SH3RF2, PDLIM7, MGAT4B, PRELID2, FBLL1, PLAC8L1, GRPEL2

Column: 41419_2023_5985_MOESM1_ESM.pdf-261-RN7SL339P
Caption: SEs in S18 cells and 819 distal active SEs in S26 cells (Supplementary Fig. **S1A**)  Supplementary Materials
Genes (9): SIMC1, BTNL3, FBXW11, MGAT4B, PDLIM7, RPL26L1, TBC1D9B, BOD1, RACK1

Column: 41419_2023_5985_MOESM1_ESM.pdf-262-PRR7-AS1
Caption: SEs in S18 cells and 819 distal active SEs in S26 cells (Supplementary Fig. **S1A**)  Supplementary Materials
Genes (9): DDX41, HRH2, CANX, TBC1D9B, RNF44, BOD1, BTNL3, PDLIM7, RACK1

Column: 41419_2023_5985_MOESM1_ESM.pdf-267-PPP1R3G
Caption: SEs in S18 cells and 819 distal active SEs in S26 cells (Supplementary Fig. **S1A**)  Supplementary Materials
Genes (11): ATAT1, AMD1, AFG1L, SOD2, CDYL, MTCH1, GNL1, RPP40, PPP1R3G, DEK, LIN28B

Column: 41419_2023_5985_MOESM1_ESM.pdf-271-RP11-360O19_4
Caption: SEs in S18 cells and 819 distal active SEs in S26 cells (Supplementary Fig. **S1A**)  Supplementary Materials
Genes (11): SPDEF, OR12D1, BTN3A2, MCUR1, DEK, OR2H2, H4C5, GCM1, SIRT5, EHMT2, C6orf52

Column: 41419_2023_5985_MOESM1_ESM.pdf-275-TRIM26BP
Caption: SEs in S18 cells and 819 distal active SEs in S26 cells (Supplementary Fig. **S1A**)  Supplementary Materials
Genes (10): CDC5L, H2BC3, HMGN3, H2BC15, BTNL2, SLC17A4, H2AC4, H3C3, MAPK13, CD164

Column: 41419_2023_5985_MOESM1_ESM.pdf-276-AL158051_1
Caption: SEs in S18 cells and 819 distal active SEs in S26 cells (Supplementary Fig. **S1A**)  Supplementary Materials
Genes (8): OLIG3, FRS3, TREM1, H4C9, H3C6, H1-3, H4C5, H2BC15

Column: 41419_2023_5985_MOESM1_ESM.pdf-296-RP11-317M22_1
Caption: SEs in S18 cells and 819 distal active SEs in S26 cells (Supplementary Fig. **S1A**)  Supplementary Materials
Genes (13): DLX5, POLD2, CARD11, ADAP1, CPA5, AGPAT4, PTCD1, GGCT, ACHE, DNAAF5, ZNF713, CPVL, FERD3L

Column: 41419_2023_5985_MOESM1_ESM.pdf-297-C7orf69
Caption: SEs in S18 cells and 819 distal active SEs in S26 cells (Supplementary Fig. **S1A**)  Supplementary Materials
Genes (10): TRRAP, PURB, INTS1, KBTBD2, COX19, GCC1, GET4, PTCD1, SUN1, ANKMY2

Column: 41419_2023_5985_MOESM1_ESM.pdf-311-MIR5692C2
Caption: SEs in S18 cells and 819 distal active SEs in S26 cells (Supplementary Fig. **S1A**)  Supplementary Materials
Genes (14): SPDYE3, LMTK2, TRIP6, GPC2, OR2AE1, MOGAT3, ZNF655, AZGP1, ZC3HAV1, IFT22, EPHB4, TRRAP, MEPCE, CYP3A43

Column: 41419_2023_5985_MOESM1_ESM.pdf-319-CNOT4
Caption: SEs in S18 cells and 819 distal active SEs in S26 cells (Supplementary Fig. **S1A**)  Supplementary Materials
Genes (11): DENND2A, REPIN1, ZNF862, FMC1-LUC7L2, ATP6V0A4, TAS2R38, ZC3HAV1, PARP12, MRPS33, TRPV6, SOFU1

Column: 41419_2023_5985_MOESM1_ESM.pdf-367-AL353662_1
Caption: SEs in S18 cells and 819 distal active SEs in S26 cells (Supplementary Fig. **S1A**)  Supplementary Materials
Genes (8): NSMF, CCL27, ANP32B, GOLM1, WDR38, HINT2, RECK, GTF3C5

Column: 41419_2023_5985_MOESM1_ESM.pdf-381-RP11-498P14_4
Caption: SEs in S18 cells and 819 distal active SEs in S26 cells (Supplementary Fig. **S1A**)  Supplementary Materials
Genes (5): ANP32B, TRMO, FOXE1, NCBP1, CORO2A

Column: 41419_2023_5985_MOESM1_ESM.pdf-391-MIR181A2
Caption: SEs in S18 cells and 819 distal active SEs in S26 cells (Supplementary Fig. **S1A**)  Supplementary Materials
Genes (10): TUBB4B, RPL35, MED27, INPP5E, LRRC26, SURF1, NSMF, CFAP77, WDR38, BRD3

Column: 41419_2023_5985_MOESM1_ESM.pdf-392-RP13-225O21_2
Caption: SEs in S18 cells and 819 distal active SEs in S26 cells (Supplementary Fig. **S1A**)  Supplementary Materials
Genes (14): SLC34A3, GTF3C4, NSMF, MAMDC4, LRRC26, DNM1, HSPA5, SAPCD2, ZMYND19, CFAP77, CACFD1, LCN9, LCNL1, PIERCE1

Column: 41419_2023_5985_MOESM1_ESM.pdf-393-SDCCAG3
Caption: SEs in S18 cells and 819 distal active SEs in S26 cells (Supplementary Fig. **S1A**)  Supplementary Materials
Genes (11): LCNL1, ENTR1, CACFD1, BRD3, PNPLA7, ANGPTL2, PIERCE1, MYMK, TMEM141, TRAF2, SET

Column: 41419_2023_5985_MOESM1_ESM.pdf-394-RP13-225O21_2
Caption: SEs in S18 cells and 819 distal active SEs in S26 cells (Supplementary Fig. **S1A**)  Supplementary Materials
Genes (12): FIBCD1, GPR107, TUBB4B, LCN9, INPP5E, MAMDC4, SET, TRAF2, NSMF, ENTR1, GTF3C5, MED22

Column: 41419_2023_5985_MOESM1_ESM.pdf-409-AL354749_1
Caption: SEs in S18 cells and 819 distal active SEs in S26 cells (Supplementary Fig. **S1A**)  Supplementary Materials
Genes (12): SGPL1, CEP55, KAT6B, PLPP4, MMP21, LZTS2, PGAM1, DCLRE1A, TBATA, IDE, PAX2, ANXA11

Column: 41419_2023_5985_MOESM1_ESM.pdf-414-TLL2
Caption: SEs in S18 cells and 819 distal active SEs in S26 cells (Supplementary Fig. **S1A**)  Supplementary Materials
Genes (12): CACUL1, PTPRE, ZDHHC16, GLUD1, INPP5F, PGAM1, LRIT2, BMPR1A, RGR, MMP21, PYROXD2, PAX2

Column: 41419_2023_5985_MOESM1_ESM.pdf-427-CRACR2B
Caption: SEs in S18 cells and 819 distal active SEs in S26 cells (Supplementary Fig. **S1A**)  Supplementary Materials
Genes (11): CHID1, ZP1, ME3, CRACR2B, LDHA, MARK2, RIN1, POLD4, AP2A2, SERPING1, MUC2

Column: 41419_2023_5985_MOESM1_ESM.pdf-429-TRPM5
Caption: SEs in S18 cells and 819 distal active SEs in S26 cells (Supplementary Fig. **S1A**)  Supplementary Materials
Genes (15): TRPM5, EED, HTR3A, NAA40, BTBD10, LDLRAD3, UPK2, PITPNM1, DHCR7, KCNQ1, WEE1, SLC43A3, C11orf21, SLC35C1, RRP8

Column: 41419_2023_5985_MOESM1_ESM.pdf-438-CNGA4
Caption: SEs in S18 cells and 819 distal active SEs in S26 cells (Supplementary Fig. **S1A**)  Supplementary Materials
Genes (10): CNGA4, B4GAT1, OR2AG1, HPS5, TAF10, OR2D2, MRPL17, BTBD10, RBM4B, HPX

Column: 41419_2023_5985_MOESM1_ESM.pdf-444-AP000577_2
Caption: SEs in S18 cells and 819 distal active SEs in S26 cells (Supplementary Fig. **S1A**)  Supplementary Materials
Genes (12): RBM4B, MYBPC3, SLC5A12, CSTF3, GANAB, CD248, BDNF, LMO2, MUC15, ME3, MICAL2, OR6X1

Column: 41419_2023_5985_MOESM1_ESM.pdf-452-CD248
Caption: SEs in S18 cells and 819 distal active SEs in S26 cells (Supplementary Fig. **S1A**)  Supplementary Materials
Genes (10): TCN1, DDB2, MYBPC3, ZP1, RIN1, CD3G, FGF3, ELF5, SLC43A3, OR4C12

Column: 41419_2023_5985_MOESM1_ESM.pdf-456-RP11-573M3_4
Caption: SEs in S18 cells and 819 distal active SEs in S26 cells (Supplementary Fig. **S1A**)  Supplementary Materials
Genes (9): DDB2, MYBPC3, PATE1, TCN1, MS4A2, AASDHPPT, CLP1, NAALAD2, C11orf97

Column: 41419_2023_5985_MOESM1_ESM.pdf-460-RP11-136I14_2
Caption: SEs in S18 cells and 819 distal active SEs in S26 cells (Supplementary Fig. **S1A**)  Supplementary Materials
Genes (12): OR4C46, OR5AK2, ME3, VSTM5, FAM76B, CREBZF, MPZL2, OSBP, B3GNT6, RBM4, ARHGAP20, ATG16L2

Column: 41419_2023_5985_MOESM1_ESM.pdf-463-OR5AK4P
Caption: SEs in S18 cells and 819 distal active SEs in S26 cells (Supplementary Fig. **S1A**)  Supplementary Materials
Genes (10): RAB1B, SERPING1, ZW10, BATF2, UVRAG, ZDHHC5, SLC43A3, P2RX3, NXF1, ME3

Column: 41419_2023_5985_MOESM1_ESM.pdf-489-TMEM136
Caption: SEs in S18 cells and 819 distal active SEs in S26 cells (Supplementary Fig. **S1A**)  Supplementary Materials
Genes (10): OR6T1, OR8G3, TBCEL, HSPA8, ZBTB44, OR6X1, OR10D3, GRAMD1B, BARX2, VWA5A

Column: 41419_2023_5985_MOESM1_ESM.pdf-493-RP11-377D9_1
Caption: SEs in S18 cells and 819 distal active SEs in S26 cells (Supplementary Fig. **S1A**)  Supplementary Materials
Genes (9): OR6C4, PTMS, CREBL2, KMT2D, FBRSL1, IFFO1, SLC2A14, NABP2, CD4

Column: 41419_2023_5985_MOESM1_ESM.pdf-495-PRH1
Caption: SEs in S18 cells and 819 distal active SEs in S26 cells (Supplementary Fig. **S1A**)  Supplementary Materials
Genes (10): TAS2R46, DUSP16, CLEC1A, TAS2R7, GABARAPL1, PRB2, TAS2R31, LRRC10, RAPGEF3, OLR1

Column: 41419_2023_5985_MOESM1_ESM.pdf-496-RECQL
Caption: SEs in S18 cells and 819 distal active SEs in S26 cells (Supplementary Fig. **S1A**)  Supplementary Materials
Genes (11): NACA, GRIN2B, DDX47, VSIG10, CBX5, GPRC5D, AMIGO2, MANSC4, ATP23, LRIG3, COX14

Column: 41419_2023_5985_MOESM1_ESM.pdf-507-ZNF641
Caption: SEs in S18 cells and 819 distal active SEs in S26 cells (Supplementary Fig. **S1A**)  Supplementary Materials
Genes (10): MYL6B, KMT2D, TUBA1B, LALBA, INHBE, SMAGP, LRRC10, RHEBL1, ANP32D, AQP5

Column: 41419_2023_5985_MOESM1_ESM.pdf-517-RP11-977G19_14
Caption: SEs in S18 cells and 819 distal active SEs in S26 cells (Supplementary Fig. **S1A**)  Supplementary Materials
Genes (9): STAT2, MYO1A, R3HDM2, DDIT3, STAC3, NACA, INHBE, COXFA4L2, CS

Column: 41419_2023_5985_MOESM1_ESM.pdf-548-RNF212B
Caption: SEs in S18 cells and 819 distal active SEs in S26 cells (Supplementary Fig. **S1A**)  Supplementary Materials
Genes (10): TSSK4, TM9SF1, BCL2L2-PABPN1, LTB4R2, ZFHX2, RNF31, EFS, TGM1, RNF212B, MYH7

Column: 41419_2023_5985_MOESM1_ESM.pdf-598-CCDC154
Caption: SEs in S18 cells and 819 distal active SEs in S26 cells (Supplementary Fig. **S1A**)  Supplementary Materials
Genes (7): SULT1A1, ACSF3, MEIOB, ZNF267, MAPK8IP3, GSE1, SPSB3

Column: 41419_2023_5985_MOESM1_ESM.pdf-599-MEIOB
Caption: SEs in S18 cells and 819 distal active SEs in S26 cells (Supplementary Fig. **S1A**)  Supplementary Materials
Genes (5): RPS2, PGP, DNASE1L2, NOXO1, NHERF2

Column: 41419_2023_5985_MOESM1_ESM.pdf-605-RP11-95P2_3
Caption: SEs in S18 cells and 819 distal active SEs in S26 cells (Supplementary Fig. **S1A**)  Supplementary Materials
Genes (5): TLCD3B, DNAJA3, HMOX2, GSE1, GLIS2

Column: 41419_2023_5985_MOESM1_ESM.pdf-635-ADGRG5
Caption: SEs in S18 cells and 819 distal active SEs in S26 cells (Supplementary Fig. **S1A**)  Supplementary Materials
Genes (8): CKLF, CMC2, CES3, CTCF, CX3CL1, PDF, DPEP2, EXOC3L1

Column: 41419_2023_5985_MOESM1_ESM.pdf-636-AC009052_12
Caption: SEs in S18 cells and 819 distal active SEs in S26 cells (Supplementary Fig. **S1A**)  Supplementary Materials
Genes (10): B3GNT9, COG8, PDF, CNGB1, SDR42E1, CTCF, ZNF319, ADGRG5, CHMP1A, CES3

Column: 41419_2023_5985_MOESM1_ESM.pdf-642-CES3
Caption: SEs in S18 cells and 819 distal active SEs in S26 cells (Supplementary Fig. **S1A**)  Supplementary Materials
Genes (6): ATP6V0D1, B3GNT9, ACD, CTCF, CES3, TRADD

Column: 41419_2023_5985_MOESM1_ESM.pdf-643-RP11-167P11_2
Caption: SEs in S18 cells and 819 distal active SEs in S26 cells (Supplementary Fig. **S1A**)  Supplementary Materials
Genes (9): COG8, GSE1, PDF, DPEP3, SLC7A6OS, DPEP2, SLC12A4, UTP4, VPS4A

Column: 41419_2023_5985_MOESM1_ESM.pdf-654-AC016292_1
Caption: SEs in S18 cells and 819 distal active SEs in S26 cells (Supplementary Fig. **S1A**)  Supplementary Materials
Genes (12): DUS1L, TMEM98, OVCA2, YWHAE, KCTD11, HS3ST3A1, GUCY2D, ACOX1, SENP3, THRA, MED31, GJC1

Column: 41419_2023_5985_MOESM1_ESM.pdf-655-SMYD4
Caption: SEs in S18 cells and 819 distal active SEs in S26 cells (Supplementary Fig. **S1A**)  Supplementary Materials
Genes (9): SMYD4, RSAD1, MYH8, ALKBH5, SERPINF1, SERPINF2, BCAS3, CPD, TLCD2

Column: 41419_2023_5985_MOESM1_ESM.pdf-659-GGT6
Caption: SEs in S18 cells and 819 distal active SEs in S26 cells (Supplementary Fig. **S1A**)  Supplementary Materials
Genes (5): GGT6, SLC25A11, MED11, GP1BA, TM4SF5

Column: 41419_2023_5985_MOESM1_ESM.pdf-662-TEKT1
Caption: SEs in S18 cells and 819 distal active SEs in S26 cells (Supplementary Fig. **S1A**)  Supplementary Materials
Genes (6): TEKT1, ELP5, CLEC10A, RNASEK, SLC2A4, BCL6B

Column: 41419_2023_5985_MOESM1_ESM.pdf-663-SLC2A4
Caption: SEs in S18 cells and 819 distal active SEs in S26 cells (Supplementary Fig. **S1A**)  Supplementary Materials
Genes (5): KCTD11, SLC2A4, SLC35G6, SENP3, EIF4A1

Column: 41419_2023_5985_MOESM1_ESM.pdf-664-RP11-1099M24_7
Caption: SEs in S18 cells and 819 distal active SEs in S26 cells (Supplementary Fig. **S1A**)  Supplementary Materials
Genes (8): ALKBH5, BCAS3, AURKB, CBX8, TBC1D28, HEXIM1, GUCY2D, BORCS6

Column: 41419_2023_5985_MOESM1_ESM.pdf-673-RP11-744K17_8
Caption: SEs in S18 cells and 819 distal active SEs in S26 cells (Supplementary Fig. **S1A**)  Supplementary Materials
Genes (5): COPS3, EVPL, THRA, PEMT, RAI1

Column: 41419_2023_5985_MOESM1_ESM.pdf-675-TEFM
Caption: SEs in S18 cells and 819 distal active SEs in S26 cells (Supplementary Fig. **S1A**)  Supplementary Materials
Genes (11): ZNF385C, ABHD15, BECN1, RNF135, CNTNAP1, RNF213, CCL23, DRC3, PSME3, MYADML2, CYB561

Column: 41419_2023_5985_MOESM1_ESM.pdf-696-RP5-1028K7_1
Caption: SEs in S18 cells and 819 distal active SEs in S26 cells (Supplementary Fig. **S1A**)  Supplementary Materials
Genes (8): SMARCE1, KRT23, KRTAP4-11, KRTAP4-8, FBF1, KRT32, KRTAP4-2, KRTAP2-1

Column: 41419_2023_5985_MOESM1_ESM.pdf-697-KRTAP4-2
Caption: SEs in S18 cells and 819 distal active SEs in S26 cells (Supplementary Fig. **S1A**)  Supplementary Materials
Genes (7): KRTAP9-4, EIF1, KRTAP4-2, KRT33B, KRT19, KRT32, KRTAP9-2

Column: 41419_2023_5985_MOESM1_ESM.pdf-698-RP11-357H14_17
Caption: SEs in S18 cells and 819 distal active SEs in S26 cells (Supplementary Fig. **S1A**)  Supplementary Materials
Genes (9): DHX58, ZNF385C, DDX5, FBF1, JPT1, TOB1, CCDC47, PSME3, HOXB9

Column: 41419_2023_5985_MOESM1_ESM.pdf-700-PSME3
Caption: SEs in S18 cells and 819 distal active SEs in S26 cells (Supplementary Fig. **S1A**)  Supplementary Materials
Genes (10): PSME3, ARL4D, ANKRD40CL, SGSH, CD300LG, TRIM37, TAC4, CD7, LSM12, BECN1

Column: 41419_2023_5985_MOESM1_ESM.pdf-701-LSM12
Caption: SEs in S18 cells and 819 distal active SEs in S26 cells (Supplementary Fig. **S1A**)  Supplementary Materials
Genes (6): BCAS3, HEXIM1, PSMC5, RUNDC3A, CSH1, LSM12

Column: 41419_2023_5985_MOESM1_ESM.pdf-702-RUNDC3A
Caption: SEs in S18 cells and 819 distal active SEs in S26 cells (Supplementary Fig. **S1A**)  Supplementary Materials
Genes (10): ADAM11, HEXIM1, ARMC7, SYNGR2, GJC1, RUNDC3A, MTMR4, PRR29, FZD2, DBF4B

Column: 41419_2023_5985_MOESM1_ESM.pdf-709-RP13-638C3_6
Caption: SEs in S18 cells and 819 distal active SEs in S26 cells (Supplementary Fig. **S1A**)  Supplementary Materials
Genes (7): HEXD, LRRC59, OXLD1, MYCBPAP, ANKRD40, RSAD1, CCDC47

Column: 41419_2023_5985_MOESM1_ESM.pdf-713-CTD-2510F5_6
Caption: SEs in S18 cells and 819 distal active SEs in S26 cells (Supplementary Fig. **S1A**)  Supplementary Materials
Genes (8): CHMP6, PGS1, PTRH2, ENPP7, NARF, RNF213, APPBP2, TRIM47

Column: 41419_2023_5985_MOESM1_ESM.pdf-722-CTD-2561B21_5
Caption: SEs in S18 cells and 819 distal active SEs in S26 cells (Supplementary Fig. **S1A**)  Supplementary Materials
Genes (8): CD7, SLC16A3, FSCN2, HEXD, NPLOC4, OXLD1, DUS1L, ASPSCR1

Column: 41419_2023_5985_MOESM1_ESM.pdf-729-CTD-3113P16_5
Caption: SEs in S18 cells and 819 distal active SEs in S26 cells (Supplementary Fig. **S1A**)  Supplementary Materials
Genes (12): MIER2, FBN3, DAND5, USHBP1, CCDC97, CIMAP1D, POLRMT, SUGP2, CIB3, TBCB, FBXO46, PSMD8

Column: 41419_2023_5985_MOESM1_ESM.pdf-730-TDGF1P7
Caption: SEs in S18 cells and 819 distal active SEs in S26 cells (Supplementary Fig. **S1A**)  Supplementary Materials
Genes (13): PRKCSH, ZNF606, FARSA, ZNF146, USHBP1, POLRMT, TNPO2, LGALS4, SLC25A41, SLC6A16, PRSS57, WDR62, MBOAT7

Column: 41419_2023_5985_MOESM1_ESM.pdf-731-GRIK5
Caption: SEs in S18 cells and 819 distal active SEs in S26 cells (Supplementary Fig. **S1A**)  Supplementary Materials
Genes (10): AZU1, RPL36, ZNF763, ZNF121, PPP1R15A, PRSS57, NAT14, ARID3A, SLC1A6, AP2S1

Column: 41419_2023_5985_MOESM1_ESM.pdf-732-MIR4745
Caption: SEs in S18 cells and 819 distal active SEs in S26 cells (Supplementary Fig. **S1A**)  Supplementary Materials
Genes (12): FAM174C, APOC4, PAK4, IQCN, AZU1, ACER1, ZNF700, PRKCSH, HOOK2, CACNA1A, POLR2E, SLC1A6

Column: 41419_2023_5985_MOESM1_ESM.pdf-733-AC020915_2
Caption: SEs in S18 cells and 819 distal active SEs in S26 cells (Supplementary Fig. **S1A**)  Supplementary Materials
Genes (9): PRKCSH, CLIP3, GTPBP3, LGALS4, SLC25A42, ATG4D, ARID3A, ARHGAP45, HOOK2

Column: 41419_2023_5985_MOESM1_ESM.pdf-734-ARID3A
Caption: SEs in S18 cells and 819 distal active SEs in S26 cells (Supplementary Fig. **S1A**)  Supplementary Materials
Genes (5): GIPC3, ARID3A, ARHGAP45, EPOR, POLR2E

Column: 41419_2023_5985_MOESM1_ESM.pdf-735-NFIX
Caption: SEs in S18 cells and 819 distal active SEs in S26 cells (Supplementary Fig. **S1A**)  Supplementary Materials
Genes (17): PAK4, ZNF180, ZNF709, SWSAP1, SLC8A2, ZNF507, TRAPPC5, SULT2B1, PRR19, TTC9B, CCDC159, ZNF559-ZNF177, NR2C2AP, HSH2D, DAND5, ZNF284, FXYD5

Column: 41419_2023_5985_MOESM1_ESM.pdf-738-CTB-31O20_3
Caption: SEs in S18 cells and 819 distal active SEs in S26 cells (Supplementary Fig. **S1A**)  Supplementary Materials
Genes (11): DKKL1, ALDH16A1, LENG9, ZNF14, SMIM17, BCAT2, COLGALT1, IQCN, FFAR2, SULT2B1, C19orf47

Column: 41419_2023_5985_MOESM1_ESM.pdf-741-FBXO46
Caption: SEs in S18 cells and 819 distal active SEs in S26 cells (Supplementary Fig. **S1A**)  Supplementary Materials
Genes (10): ZSWIM4, IZUMO4, B3GNT3, EPOR, THOP1, OPA3, CEACAM21, FKBP8, GRIK5, MZF1

Column: 41419_2023_5985_MOESM1_ESM.pdf-743-GADD45B
Caption: SEs in S18 cells and 819 distal active SEs in S26 cells (Supplementary Fig. **S1A**)  Supplementary Materials
Genes (12): OPA3, OR10H5, GADD45B, GARRE1, PLPPR2, GARIN5B, RABAC1, CEACAM20, CADM4, ZSWIM4, ZNF792, ZNF700

Column: 41419_2023_5985_MOESM1_ESM.pdf-744-CTB-5E10_3
Caption: SEs in S18 cells and 819 distal active SEs in S26 cells (Supplementary Fig. **S1A**)  Supplementary Materials
Genes (15): KEAP1, ERCC2, ZNF382, PSG9, SLC27A5, AXL, NAT14, LGALS4, KLK4, TEX101, PDCD2L, FAM32A, ZNF77, B3GNT3, USE1

Column: 41419_2023_5985_MOESM1_ESM.pdf-746-CTD-2192J16_21
Caption: SEs in S18 cells and 819 distal active SEs in S26 cells (Supplementary Fig. **S1A**)  Supplementary Materials
Genes (10): FSD1, MAST1, EVI5L, CCDC159, DEDD2, NCLN, GTF2F1, CELF5, PRKCSH, ATG4D

Column: 41419_2023_5985_MOESM1_ESM.pdf-747-EPOR
Caption: SEs in S18 cells and 819 distal active SEs in S26 cells (Supplementary Fig. **S1A**)  Supplementary Materials
Genes (16): ZNF599, ZNF700, PLIN5, SLC27A5, PLPPR2, CIB3, FCAR, NFIX, LENG9, SLC25A42, DKKL1, CEACAM21, PIN1, XRCC1, LRFN3, CACNG6
